Paper: PMC9768786
Gene lists read by software from the paper's tables and supplementary files (Rummagene). Names were converted to human gene symbols, whatever the organism studied; row order is not kept.

Column: 41598_2022_Article_26657.pdf-2-Gene_ID
Genes (6): HLA-DQB2 POTEG RFPL4AL1 HSFX4 ZCCHC13 MINDY4B
